Gene lists read by software from the paper's tables and supplementary files (Rummagene). Names were converted to human gene symbols, whatever the organism studied; row order is not kept.

Genes (67): ABL2, AKT1, ARAF, BLK, BRD3, BRSK1, BRSK2, CAMK1D, CAMKK1, CAMKK2, CAMKV, CDK1, CDK16, CDK2, CDK4, CSK, CSNK1D, CSNK1E, CSNK1G2, CSNK2A1, DAPK2, EEF2K, ERBB2, ERN1, FGR, GCK, GSK3A, HCK, LCK, LIMK1, LMTK2, LYN, MAP2K2, MAP2K6, MAP4K2, MAPK1, MAPK12, MAPK13, MAPK14, MAPK3, MAPKAPK3, MAPKAPK5, MAST1, MINK1, OXSR1, PAK2, PAK3, PAK4, PAK5, PBK, PHKG2, PLK1, PRKAA2, PRKCA, PRKCE, PRKCG, PRKCH, PRKCZ, PRKG1, PTK2B, RAF1, RPS6KA1, SRC, SYK, TYK2, TYRO3, ZAP70
Column: mmc2.xlsx-S2A-Supplementary_data_S2A_Protein_kinases_reproducibly_identified_in_the_two_independent_FCMS_screenings
Caption: supplementary data S2

Genes (6): PHKA1, PHKA2, PRKAG1, PRKAR1A, PRKAR2A, PRKAR2B
Column: mmc2.xlsx-S2B-Supplementary_data_S2B_Protein_kinase-related_proteins_regulatory_subunits_reproducibly_identified_in_the_two_independent_FCMS_screenings
Caption: supplementary data S2

Genes (28): AK1, AK7, CKB, CKMT1A, CKMT2, DTYMK, GALK1, GUK1, HK2, HK3, ITPKB, MAGI1, NME1, NME3, NME7, NMRK2, PFKFB3, PFKM, PFKP, PGK2, PI4KB, PIP4K2A, PKLR, PKM, PMVK, RFK, SPHK2, UCK2
Column: mmc2.xlsx-S2C-Supplementary_data_S2C_Non-protein_kinases_reproducibly_identified_in_the_two_independent_FCMS_screenings
Caption: supplementary data S2

Paper: PMC9755369
